Paper: PMC9151348
Gene lists read by software from the paper's tables and supplementary files (Rummagene). Names were converted to human gene symbols, whatever the organism studied; row order is not kept.

Column: NIHMS1808942-supplement-4.xlsx-G_LME_CD14CD16_features-marker
Caption: we used linear mixed effect modelling on the age- and sex-adjusted feature abundances (see **Data S3**)
Genes (8): CD274 TFRC FCRL5 CD1C CD40 CD69 CD4 CD86

Column: NIHMS1808942-supplement-4.xlsx-H_LME_DR38_CD8_features-marker
Caption: we used linear mixed effect modelling on the age- and sex-adjusted feature abundances (see **Data S3**)
Genes (10): IL7R TIGIT TNFRSF4 CD274 CD69 CCR6 CCR4 CX3CR1 CTLA4 ICOS

Column: NIHMS1808942-supplement-4.xlsx-I_LME_ABC_ASC-marker
Caption: we used linear mixed effect modelling on the age- and sex-adjusted feature abundances (see **Data S3**)
Genes (8): CD38 CD40 CD24 FCRL5 CD69 CD1C CD86 CR2

Column: NIHMS1808942-supplement-4.xlsx-J_infected_uninf_correlation-pop1_marker
Caption: we used linear mixed effect modelling on the age- and sex-adjusted feature abundances (see **Data S3**)
Genes (21): CD27 IL7R CTLA4 CCR4 CR2 CD4 CD40 CD274 ABCB6 CD86 CD1C CD69 CD24 TFRC TIGIT ICOS CD38 FCRL5 CCR7 CX3CR1 CXCR5

Column: NIHMS1808942-supplement-4.xlsx-J_infected_uninf_correlation-pop2_marker
Caption: we used linear mixed effect modelling on the age- and sex-adjusted feature abundances (see **Data S3**)
Genes (19): CD38 CX3CR1 ICOS FCRL5 CD86 CTLA4 CD274 CD4 CR2 CCR7 TIGIT CCR4 CD27 TFRC IL7R CCR6 CD69 CD1C CD40
